Source: Rummagene, which extracts columns of genes from supplementary tables. Genes are given as human symbols even where the study used another organism, and not in the table's order.

Genes (5): F2, F5, ATP5PF, F3, F7
Column: f1000research-14-182186.nxml-Table_3-Fraction

Paper: PMC12419147
